Paper: PMC9949233
Source: Rummagene, which extracts columns of genes from supplementary tables. Genes are given as human symbols even where the study used another organism, and not in the table's order.

Column: nihpp-rs2551645v1.nxml--Unnamed_0
Caption: expression high levels of IDO-1 compared to 13% of patients with non-gynecologic cancers (p<0.0001) (**Table 2**)  Proportion of high (>=75 percentile rank) RNA expression of immune inhibitory immune markers among gynecologic cancers (n=72) compared to non-gynecologic solid tumors (n=442)*. Potential drugs would be those agents that suppress the specific immune inhibitory functionImmune inhibitory factors1IDO1LAG3IL10CSF1RVISTACCR2PD1CTLA4PDL2PDL1TIM3ADORA2A
Genes (11): CTLA4, ADORA2A, IL10, IDO1, CSF1R, HAVCR2, VSIR, CD274, PDCD1LG2, LAG3, CCR2
